Source: Rummagene, which extracts columns of genes from supplementary tables. Genes are given as human symbols even where the study used another organism, and not in the table's order.

Genes (9): MFN2, IDH2, VDAC1, MAVS, OPA1, GLS, PDHA1, GLUD1, MFN1
Column: biomolecules-13-00869.nxml--Substrate
Caption: mitochondrial proteins, the fusion factor OPA1 has been characterized to be regulated by PTMs (**Table 1**)  PTMs that modulate mitochondrial functionsAceCS2DRP1GLSGLUD1IDH2LCADMAVSMCDMFN1MFN2OPA1PDHA1SDHVDAC1

Paper: PMC10216297
